Paper: PMC7879509
Source: Rummagene, which extracts columns of genes from supplementary tables. Genes are given as human symbols even where the study used another organism, and not in the table's order.

Column: 12964_2020_Article_702.nxml--Unnamed_0
Caption: of adenoma cells (score 0). Score 1 and score 2 staining was observed in 1**4**  Correlations between ARC and p53, COX-2, Bcl-2, nuclear β-catenin and MMR proteins (statistically significant results in bold type)MLH1Significance (two-sided)nMSH2MSH6P53(score 2)Bcl-2COX-2Nuclear β-catenin
Genes (5): BCL2, MLH1, MSH2, MSH6, PTGS2
